Paper: PMC10169620
Source: Rummagene, which extracts columns of genes from supplementary tables. Genes are given as human symbols even where the study used another organism, and not in the table's order.

Column: Data_Sheet_1.docx-4-MT-DNA
Caption: grade; Fisher Scientific, Houston, TX, USA. The mobile phase gradient program is listed in **Supplementary Table 1**  Click here for additional data file
Genes (6): MT-CO1, MT-CO2, MT-ATP6, MT-ND5, MT-ATP8, MT-CO3
